Paper: PMC13705485
Gene lists read by software from the paper's tables and supplementary files (Rummagene). Names were converted to human gene symbols, whatever the organism studied; row order is not kept.

Column: v1.xml-Table_1-Gene
Genes (16): ANXA11, CHCHD10, DNAJC7, FUS, KIF5A, MATR3, NEK1, OPTN, SOD1, SPG11, TARDBP, TBK1, TIA1, TUBA4A, UBQLN2, VCP
